Paper: PMC11519447
Gene lists read by software from the paper's tables and supplementary files (Rummagene). Names were converted to human gene symbols, whatever the organism studied; row order is not kept.

Column: 41598_2024_76727_MOESM1_ESM.pdf-2-Unnamed_0
Genes (13): MCAM CD9 PROM1 F3 CD40 CD81 CD86 GP9 CD44 ITGB1 CD19 CD63 PECAM1
